Paper: PMC9905093
Gene lists read by software from the paper's tables and supplementary files (Rummagene). Names were converted to human gene symbols, whatever the organism studied; row order is not kept.

Column: 41467_2023_36325_MOESM8_ESM.xlsx-map_quality-Unnamed_3
Caption: 4a, see ‘Methods’. From a reference list of ~1200 ligand-receptor interactions, our analysis revealed 40**5**  Supplementary Data 5
Genes (75): ANGPT2, APP, BMP4, BMP7, CCL2, CCL5, CCN2, CDH1, COL12A1, COL13A1, COL14A1, COL15A1, COL16A1, COL17A1, COL18A1, COL1A1, COL1A2, COL3A1, COL4A1, COL4A2, COL4A5, COL4A6, COL5A1, COL5A2, COL6A1, COL6A2, COL6A3, COL7A1, COL8A1, COL9A2, CXCL12, CXCL2, CXCL8, DLL1, DLL4, DSC2, EFNA1, EFNA4, EFNA5, EFNB1, F10, FBN1, FGF13, FGF2, FN1, HBEGF, ICAM2, IGF1, IGF2, IGFBP4, INHBB, JAG2, JAM2, LAMA3, LAMC1, MMP2, PDGFA, PDGFC, PDGFD, PGF, PLA2G2A, SEMA3C, SEMA4A, SPP1, TGFB1, TGFB3, THBS1, THY1, TNFSF10, TNFSF12, TYROBP, VEGFA, VEGFB, VEGFC, WNT2

Column: 41467_2023_36325_MOESM8_ESM.xlsx-map_quality-Unnamed_4
Caption: 4a, see ‘Methods’. From a reference list of ~1200 ligand-receptor interactions, our analysis revealed 40**5**  Supplementary Data 5
Genes (65): ACKR1, ACVR1B, ACVRL1, BMPR1B, BMPR2, CAV1, CD44, CD47, CD74, CD82, CD9, CXCR4, DPP4, DSG2, EGFR, ENG, EPHA2, EPHA3, EPHA4, EPHB4, EPHB6, ERBB2, FGFR1, FLT1, FZD4, GPC1, IGF1R, INSR, ITGA1, ITGA10, ITGA2, ITGA3, ITGA5, ITGA6, ITGA7, ITGA8, ITGA9, ITGAE, ITGAV, ITGB1, ITGB2, ITGB4, ITGB5, ITGB6, ITGB8, KDR, LRP1, LRP6, NOTCH1, NOTCH2, NOTCH3, NOTCH4, NRP1, NRP2, PDGFRA, PDGFRB, PLXND1, SDC1, SDC2, SDC4, TEK, TGFBR2, TGFBR3, TNFRSF10D, TNFRSF12A

Column: 41467_2023_36325_MOESM12_ESM.xlsx-F1c-features_plot
Genes (39): ACTA2, C1QA, C1QC, CD1C, CD3D, CD79B, CD8A, CD8B, CPA3, CTLA4, DCN, EPCAM, FCER1A, FGFBP2, FOXP3, GNLY, IFNG, IL2RA, IRF4, IRF7, JCHAIN, KLK3, KLRD1, KRT18, KRT8, LUM, LYZ, MKI67, MS4A1, MT1M, MZB1, RAMP2, RGS5, S100A8, S100A9, SMC4, TPSAB1, VWF, XBP1

Column: 41467_2023_36325_MOESM12_ESM.xlsx-F2c-features_plot
Genes (7): AMACR, CACNA1D, COL9A2, ERG, FABP5, GCNT1, PHGR1

Column: 41467_2023_36325_MOESM12_ESM.xlsx-F2f-features_plot
Genes (21): ACP3, AMACR, AR, CACNA1D, COL9A2, ERG, FABP5, GCNT1, KLK2, KLK3, KLK4, KRT13, KRT14, KRT4, KRT5, LCN2, MMP7, S100A16, TACSTD2, TP63, WFDC2

Column: 41467_2023_36325_MOESM12_ESM.xlsx-F4c-ligand
Genes (9): CDH1, COL12A1, COL9A2, FGF13, IGF1, PLA2G2A, TNFSF10, VEGFA, VEGFB

Column: 41467_2023_36325_MOESM12_ESM.xlsx-F4c-receptor
Genes (15): EGFR, FGFR1, FLT1, INSR, ITGA1, ITGA10, ITGA5, ITGA6, ITGAV, ITGB1, ITGB4, KDR, NRP1, NRP2, TNFRSF10D

Column: 41467_2023_36325_MOESM12_ESM.xlsx-F5b-features_plot
Genes (9): C1QA, CD14, CD163, CD1C, CD68, EREG, FCGR3A, S100A9, SELENOP

Column: 41467_2023_36325_MOESM12_ESM.xlsx-F5h-Unnamed_0
Genes (47): APOC1, APOE, AQP9, ARG2, C1QA, CCL13, CCL20, CD163, CEBPB, CSF1R, CSF3R, CTSD, CTSF, CXCL8, EREG, FCN1, FOLR2, FYN, G0S2, HLA-DMA, HLA-DMB, HLA-DOA, HLA-DOB, HLA-DPA1, HLA-DPB1, HLA-DRA, HLA-DRB5, IL1B, LYVE1, LYZ, MMP14, MSR1, NCF2, OSM, PDE4B, PTGS2, S100A10, S100A6, S100A8, SELENOP, SELL, SOCS3, TGFB1, TGFB3, TREM1, VEGFA, VEGFB

Column: 41467_2023_36325_MOESM12_ESM.xlsx-F6b-features_plot
Genes (24): CCR7, CD3D, CD4, CD8A, CD8B, CTLA4, FGFBP2, FOXP3, GZMB, GZMK, IFNG, IL17A, IL17F, IL2, IL2RA, KLRD1, KLRG1, NCR1, NKG7, RORC, SELL, TNF, XCL1, XCL2

Column: 41467_2023_36325_MOESM12_ESM.xlsx-S4a-features_plot
Genes (30): ACTA2, ADIRF, CD34, CLU, CNN1, CSF1, CSPG4, CXCL12, DCN, DES, ENG, FAP, FBLN5, FN1, HEY1, IGFBP3, IL34, IL6, KDR, LUM, MCAM, MYH11, PDGFRA, PDGFRB, PLVAP, RGS5, SELE, SELP, TAGLN, THY1

Column: 41467_2023_36325_MOESM12_ESM.xlsx-S5a-x
Genes (165): ACKR1, ACTA2, ANP32B, APOD, AQP1, BANK1, BIRC5, BTG1, C1QA, C1QB, C1QC, C1R, C1S, CALM3, CAPG, CCDC80, CD1C, CD3D, CD3E, CD3G, CD79A, CD79B, CD8A, CD8B, CENPF, CKS1B, CLDN4, CLEC10A, COL1A2, COX4I2, COXFA4L2, COXFA4L3, CPA3, CSF1R, CSTA, CTLA4, CXCR3, CXCR4, DCN, DNAJB9, DUT, ECSCR, EGFL7, ELF3, EMCN, EMP1, EPS8, EREG, FBLN1, FCN1, FCRL5, FGFBP2, FKBP1A, FOSB, FOXP3, FRZB, FXYD3, GATA2, GNLY, GPR34, GZMA, GZMH, H2AJ, H2AZ1, H2AZ2, HDC, HIGD1B, HMGB1, HOXB13, HPGDS, IFI27, IGF1, IGLL5, IL33R, IL3RA, IL7R, INSIG1, IRF4, IRF7, KIT, KLRB1, KLRD1, KRT18, KRT19, KRT8, LILRA4, LMAN2, LTBP4, LUM, MANF, MEI1, MKI67, MMP2, MS4A1, MS4A4A, MT1A, MT1M, MYDGF, MYH11, MYLK, N4BP2L1, NKG7, NUSAP1, PARK7, PCLAF, PCOLCE, PDIA6, PERP, PHLDA1, PKIB, PLVAP, PPA1, PPP1R14A, PPP1R14B, PRAC1, PRDX4, PRF1, PTCRA, PTGDS, PTN, PTP4A3, PTPRC, RAB11FIP1, RAMP2, RAMP3, RGS13, RGS5, RNASE1, RTKN2, RUBCN, S100A8, S100A9, SDF2L1, SEC11C, SLC11A1, SLC18A2, SMC4, SOD1, SOX4, SPCS2, SPCS3, SSR3, TACSTD2, THBS1, TIGIT, TKT, TM4SF1, TMEM258, TNFRSF18, TNFRSF4, TPPP3, TPSAB1, TSPAN13, TSPO, TSTD1, TUBB, UBE2C, UGCG, UQCRQ, VCAN, VPREB3, VWA5A, VWF, XBP1, ZG16B

Column: 41467_2023_36325_MOESM12_ESM.xlsx-S5b-Unnamed_0
Genes (19): C1QA, C1QB, CCL3, CD74, CSTA, CTSB, CXCL2, EGR1, G0S2, HLA-DMA, IER3, IL1B, LYZ, NR4A2, OLR1, PLAUR, S100A8, S100A9, SELENOP

Column: 41467_2023_36325_MOESM12_ESM.xlsx-S6e-features_plot
Genes (16): C1QA, C1QB, CD163, CD3D, CD3E, CD79A, CD79B, CD8A, FOLR2, IL1B, JCHAIN, MS4A1, MZB1, S100A8, S100A9, TREM2

Column: 41467_2023_36325_MOESM7_ESM.xlsx-Gene_Signatures-Supplementray_Data_4_Signature_gene_lists
Caption: cancer progression and metastasis29. Malignant cells showed significantly higher EMT gene signature30 (Supplementary Data **4**)  Supplementary Data 4
Genes (13): CCL5, CCR7, CD40, CXCL10, CXCL11, CXCL9, IDO1, IL1A, IL1B, IL6, IRF1, IRF5, KYNU

Column: 41467_2023_36325_MOESM7_ESM.xlsx-Gene_Signatures-Unnamed_2
Caption: cancer progression and metastasis29. Malignant cells showed significantly higher EMT gene signature30 (Supplementary Data **4**)  Supplementary Data 4
Genes (33): CCL13, CCL17, CCL18, CCL20, CCL22, CCL24, CCL4, CD163, CD200R1, CLEC7A, CSF1R, CTSB, CTSD, EGF, FASLG, FN1, IL10, IL4R, IRF4, LYVE1, MARCO, MMP14, MMP19, MMP9, TGFB1, TGFB2, TGFB3, TNFSF12, TNFSF8, VEGFA, VEGFB, VEGFC, VEGFD

Column: 41467_2023_36325_MOESM7_ESM.xlsx-Gene_Signatures-Unnamed_4
Caption: cancer progression and metastasis29. Malignant cells showed significantly higher EMT gene signature30 (Supplementary Data **4**)  Supplementary Data 4
Genes (28): BATF, BTLA, CD244, CD38, CREM, CTLA4, CXCL13, ENTPD1, EOMES, FOXP1, HAVCR2, LAG3, LAYN, MYO1E, MYO7A, NR4A1, NR4A2, NR4A3, PARK7, PDCD1, PHLDA1, PRDM1, SNAP47, TBX21, TIGIT, TOX, VHL, WARS1

Column: 41467_2023_36325_MOESM7_ESM.xlsx-Gene_Signatures-Unnamed_6
Caption: cancer progression and metastasis29. Malignant cells showed significantly higher EMT gene signature30 (Supplementary Data **4**)  Supplementary Data 4
Genes (47): ACVRL1, ANGPT1, ANGPT2, CD34, CDC42, CRIPTO, EDN1, EFNB2, EGR3, EPHB4, FGF18, FGF2, FGFR1, FLT1, FLT4, FN1, FOXC2, GPLD1, ID1, ITGA5, ITGAV, ITGB1, JAG1, KDR, LOXL2, MAPK14, MMP14, NOTCH1, NR4A1, NRP1, PDGFA, PDGFRB, PGF, PIK3CA, PTGS2, PTK2, PTK2B, ROBO1, SHC1, SRF, TAL1, TEK, TYMP, VAV2, VEGFA, VEGFC, VEGFD

Column: 41467_2023_36325_MOESM7_ESM.xlsx-Gene_Signatures-Unnamed_7
Caption: cancer progression and metastasis29. Malignant cells showed significantly higher EMT gene signature30 (Supplementary Data **4**)  Supplementary Data 4
Genes (26): ADGRA2, BMPER, CCBE1, CCND2, CIB1, E2F7, E2F8, ESM1, GREM1, HEY1, JAG2, JMJD6, NRARP, OTULIN, PARVA, PIK3R1, RAMP2, RNF213, RSPO3, SEMA5A, SOX18, SPP1, SRPX2, STC1, TNFAIP6, VCAN

Column: 41467_2023_36325_MOESM7_ESM.xlsx-Gene_Signatures-Unnamed_9
Caption: cancer progression and metastasis29. Malignant cells showed significantly higher EMT gene signature30 (Supplementary Data **4**)  Supplementary Data 4
Genes (16): CD74, HLA-DMA, HLA-DMB, HLA-DOA, HLA-DOB, HLA-DPA1, HLA-DPB1, HLA-DQA1, HLA-DQA2, HLA-DQB1, HLA-DQB2, HLA-DRA, HLA-DRB1, HLA-DRB3, HLA-DRB4, HLA-DRB5

Column: 41467_2023_36325_MOESM7_ESM.xlsx-Gene_Signatures-Unnamed_11
Caption: cancer progression and metastasis29. Malignant cells showed significantly higher EMT gene signature30 (Supplementary Data **4**)  Supplementary Data 4
Genes (31): ARG1, CD274, CD63, CEBPB, CSF1, CSF2, CSF3R, CXCL8, CYBB, FLT3LG, ICAM1, IDO1, IL10, IL6, LYZ, MNDA, NCF1, NCF2, NCF4, NOS2, OLR1, PTGS2, RORC, S100A8, S100A9, SELL, SOCS1, SOCS3, TGFB1, TNF, VEGFA

Column: 41467_2023_36325_MOESM7_ESM.xlsx-Gene_Signatures-Unnamed_13
Caption: cancer progression and metastasis29. Malignant cells showed significantly higher EMT gene signature30 (Supplementary Data **4**)  Supplementary Data 4
Genes (54): ACTA2, ACTG2, ANXA5, BGN, BMP1, CAMK2N1, CD44, CDH11, CDH2, COL1A1, COL1A2, COL3A1, COL5A2, COL6A2, COPZ2, DCN, ECM1, EMP3, ENOPH1, ERG, FAP, FBN1, FN1, FSTL1, GREM1, HIF1A, HTRA1, IGFBP4, INHBA, ITGAM, LEF1, MCM7, MKI67, MMP1, MMP2, MYH11, MYL9, PCOLCE, PDGFRB, POSTN, PRRX1, S100A4, SDC1, SERPINH1, SNAI2, SPARC, SPOCK1, TAGLN, TGFBR1, THY1, TNC, TNFAIP6, TWIST1, VIM

Column: 41467_2023_36325_MOESM7_ESM.xlsx-Gene_Signatures-Unnamed_15
Caption: cancer progression and metastasis29. Malignant cells showed significantly higher EMT gene signature30 (Supplementary Data **4**)  Supplementary Data 4
Genes (22): AQP9, ATF3, BCL2A1, CCL20, CXCL2, CXCL8, DUSP2, EREG, G0S2, IL10, IL1B, IL1RN, IL6, NLRP3, OSM, PDE4B, PTGS2, PTX3, S100A8, TNF, TNFAIP3, TREM1

Column: 41467_2023_36325_MOESM7_ESM.xlsx-Gene_Signatures-Unnamed_17
Caption: cancer progression and metastasis29. Malignant cells showed significantly higher EMT gene signature30 (Supplementary Data **4**)  Supplementary Data 4
Genes (8): CD8A, CD8B, GZMA, GZMB, GZMH, GZMK, GZMM, PRF1

Column: 41467_2023_36325_MOESM7_ESM.xlsx-Gene_Signatures-Unnamed_19
Caption: cancer progression and metastasis29. Malignant cells showed significantly higher EMT gene signature30 (Supplementary Data **4**)  Supplementary Data 4
Genes (6): GZMA, GZMB, GZMH, GZMK, GZMM, PRF1

Column: 41467_2023_36325_MOESM7_ESM.xlsx-Gene_Signatures-Unnamed_21
Caption: cancer progression and metastasis29. Malignant cells showed significantly higher EMT gene signature30 (Supplementary Data **4**)  Supplementary Data 4
Genes (18): BTLA, CD70, CTLA4, ENTPD1, FOXP3, ICOS, IKZF2, IL10, IL2RA, LAG3, LAYN, LGALS1, NT5E, TGFB1, TIGIT, TNFRSF18, TNFRSF4, TNFRSF9

Column: 41467_2023_36325_MOESM7_ESM.xlsx-Gene_Signatures-Unnamed_25
Caption: cancer progression and metastasis29. Malignant cells showed significantly higher EMT gene signature30 (Supplementary Data **4**)  Supplementary Data 4
Genes (55): ADGRE2, ALCAM, APOBEC3A, APOBR, ARAP3, BTG2, CCR2, CCR7, CD101, CFP, CGGBP1, CLEC5A, CRIP1, CST6, CST7, DSE, DUSP6, EREG, ETV6, FCN1, FLNA, FRY, FYN, GNG11, H2BC21, HDGFL3, IDO1, IER5, IL3RA, LAMP3, LRP8, MARCKSL1, MSC, NAB1, NETO2, NRGN, OLR1, ORMDL2, PDLIM7, PF4, PLAC8, PLP2, PNP, PPBP, RNF24, S100A12, S100A6, S100A8, SLC7A11, STK17B, TES, TRAF1, TREM1, VCAN, VDR

Column: 41467_2023_36325_MOESM7_ESM.xlsx-Gene_Signatures-Unnamed_26
Caption: cancer progression and metastasis29. Malignant cells showed significantly higher EMT gene signature30 (Supplementary Data **4**)  Supplementary Data 4
Genes (55): ACVR2A, AKR1B1, APOC1, APOE, AQP9, BMAL1, CAPN2, CCR5, CD58, CPM, CXCL12, CYTIP, DDX21, DGKA, DIAPH1, DNAJB5, DUSP1, DUSP2, DUSP5, EMP3, FHOD1, FUBP1, H2BC12, HEXA, HMGCR, HMGCS1, HMGN4, HOMER2, IGF1, IRAK3, KCNN4, LST1, MICALL2, NR4A3, OLFM1, ORAI2, PITPNM1, PPM1F, PTPRE, QPCT, RASAL1, RBM14, REL, RNF41, S100A10, S100P, SCARB1, SDC3, SELENOP, SLC16A6, SLC39A8, TCIRG1, TMEM135, TSPAN4, UCK2

Column: 41467_2023_36325_MOESM7_ESM.xlsx-Gene_Signatures-Unnamed_27
Caption: cancer progression and metastasis29. Malignant cells showed significantly higher EMT gene signature30 (Supplementary Data **4**)  Supplementary Data 4
Genes (56): ABCA1, ABCC5, ABCG1, ACP5, ACY1, ALDH1A1, ATP8A1, BDH2, BLNK, C1QA, CD28, CD59, CTSA, CTSD, DGLUCY, DNASE2, EPAS1, EPHX1, F13A1, FOLR2, FXYD6, GATM, GM2A, GNPDA1, GYPC, HGF, IDH1, IGFBP4, ITGB5, ITSN1, KCNMA1, LGALS3BP, LILRB5, MAF, MFHAS1, MRC1, MS4A6A, NUPR1, OSBPL1A, PER3, PIK3IP1, PLD3, PLTP, PRKACB, RAD51AP1, RNASET2, SCPEP1, SIGLEC1, SLC67A1, SPP1, SUCLG2, TCN2, TLR7, TNFRSF21, VAT1, WLS

Column: 41467_2023_36325_MOESM7_ESM.xlsx-Gene_Signatures-Unnamed_28
Caption: cancer progression and metastasis29. Malignant cells showed significantly higher EMT gene signature30 (Supplementary Data **4**)  Supplementary Data 4
Genes (32): AP1B1, ATP6V0E2, BLVRB, CACNA2D3, CD209, CRTAP, CTSF, DBP, DENND2D, DISC1, DYRK4, FRMD4B, GDF15, HEXB, HS3ST2, HTR2B, IRF8, LYSET, MGST2, MSR1, NDRG3, PDK3, PLD1, RHOBTB1, SDS, SLC38A6, SLCO2B1, STARD13, TIMP2, TRIM32, VWA5A, WWP1

Column: 41467_2023_36325_MOESM7_ESM.xlsx-Gene_Signatures-Unnamed_30
Caption: cancer progression and metastasis29. Malignant cells showed significantly higher EMT gene signature30 (Supplementary Data **4**)  Supplementary Data 4
Genes (17): AKNA, ARHGAP25, CCL21, CD180, CD2, CD27, CD37, CD38, CLEC17A, CLEC9A, FCMR, GIMAP4, MAP4K1, PAX5, RIPOR2, TNFRSF17, TRAF3IP3

Column: 41467_2023_36325_MOESM6_ESM.xlsx-Sheet1-Unnamed_1
Caption: The transcriptomes of 179,**3**  Supplementary Data 3
Genes (27): AMACR, BANK1, C1QA, CCR7, CD1C, CD4, CD44, CD8A, DCN, EMP1, FGFBP2, GZMB, HDC, IL17A, IRF7, KLK4, KLRC1, KRT13, MS4A1, NKG7, RAMP2, RGS5, S100A9, SEC11C, TIGIT, TP63, TPSAB1

Column: 41467_2023_36325_MOESM6_ESM.xlsx-Sheet1-Unnamed_2
Caption: The transcriptomes of 179,**3**  Supplementary Data 3
Genes (28): ACKR1, ACTA2, C1QC, CACNA1D, CAPG, CD44, CD79A, CD79B, CD8A, CD8B, CPA3, CTLA4, FCN1, FGFBP2, GNLY, IL17F, IL2, IRF4, KLK3, KRT14, LUM, PKIB, PRF1, S100A16, SELL, TM4SF1, WFDC2, XBP1

Column: 41467_2023_36325_MOESM6_ESM.xlsx-Sheet1-Unnamed_3
Caption: The transcriptomes of 179,**3**  Supplementary Data 3
Genes (27): BTG1, C1QB, CD3D, COTL1, GZMH, HPGDS, IFNG, IGLL5, INSIG1, KLK2, KLRD1, KRT5, LCN2, LILRA4, MYH11, NKG7, PRDX4, PRF1, PTN, RNASE1, RORC, S100A14, S100A8, SOD1, TNF, TPSAB1, VWF

Column: 41467_2023_36325_MOESM6_ESM.xlsx-Sheet1-Unnamed_4
Caption: The transcriptomes of 179,**3**  Supplementary Data 3
Genes (25): ACP3, CD4, CLEC10A, CPA3, CSTA, EGFL7, EMCN, ERG, FCGR3A, GPR34, GZMA, GZMK, IGF1, KLRB1, KRT19, MMP7, MS4A1, MT1M, NKG7, PPP1R14B, RGS13, SPCS2, TNFRSF4, VPREB3, XCL1

Column: 41467_2023_36325_MOESM6_ESM.xlsx-Sheet1-Unnamed_5
Caption: The transcriptomes of 179,**3**  Supplementary Data 3
Genes (19): APOD, AR, BANK1, CCL20, COXFA4L3, CSF1R, EREG, FABP5, FGFBP2, FRZB, IL33R, KRT4, PTPRC, RAMP3, SOX4, SSR3, TBX21, TNFRSF18, XCL2

Column: 41467_2023_36325_MOESM6_ESM.xlsx-Sheet1-Unnamed_6
Caption: The transcriptomes of 179,**3**  Supplementary Data 3
Genes (15): CCR6, CD79A, COL1A2, COL9A2, KIT, MS4A4A, MT1A, PLVAP, PPA1, PRF1, RTKN2, SDF2L1, TACSTD2, TBX21, TSPAN13

Column: 41467_2023_36325_MOESM6_ESM.xlsx-Sheet1-Unnamed_7
Caption: The transcriptomes of 179,**3**  Supplementary Data 3
Genes (14): AQP1, COXFA4L2, EOMES, FBLN1, FOXP3, GATA2, GCNT1, IGLL5, MYDGF, NKG7, RORA, RUBCN, SCGB3A1, TKT

Column: 41467_2023_36325_MOESM6_ESM.xlsx-Sheet1-Unnamed_8
Caption: The transcriptomes of 179,**3**  Supplementary Data 3
Genes (10): ECSCR, FOSB, GNLY, MANF, MS4A1, PHGR1, PPP1R14A, PTCRA, THBS1, TIGIT

Column: 41467_2023_36325_MOESM6_ESM.xlsx-Sheet1-Unnamed_9
Caption: The transcriptomes of 179,**3**  Supplementary Data 3
Genes (9): CD79B, CTLA4, CXCL12, FKBP1A, KLRD1, MYLK, RAB11FIP1, TMEM258, VCAN

Column: 41467_2023_36325_MOESM6_ESM.xlsx-Sheet1-Unnamed_10
Caption: The transcriptomes of 179,**3**  Supplementary Data 3
Genes (7): BTG1, CXCR3, DNAJB9, KLRB1, PHLDA1, TSPO, VWA5A
